Paper: PMC9329182
Gene lists read by software from the paper's tables and supplementary files (Rummagene). Names were converted to human gene symbols, whatever the organism studied; row order is not kept.

Column: NIHMS1775945-supplement-Supplementary_Table_2_.csv--AS_CA_U133A_AS20_CEL
Caption: tissue tumors of various histotypes and 6 normal tissue samples (Supplementary Figure 2 and **Supplementary Table 2**)  Supplementary Table 2. Spreadsheet showing differential gene expression of EWSR1-ATF1-rearranged clear cell sarcoma compared to other tumor types compared to other tumor types identified on the Affymetrix platform (1.5 log2 fold change and P-value 0.01)
Genes (147): ADGRL2 AHNAK2 ALDH1A1 ANKRD36B ARPC1B ATP1B3 ATP2B1 AVPI1 BACE2 BAG2 BIN3 BST2 C1orf54 CD36 CDH19 CDH5 CHRDL1 CHST15 CNP COL21A1 COL4A5 CPE CREM CRYAB DGLUCY DLK1 DUSP4 DUSP6 EPS8L2 FABP4 FERMT2 FGL2 FHL1 FHOD3 FILIP1L FYN GBP1 GCH1 GHR GOLGA8N GPNMB GPRASP1 GPX3 GSDME GSTO1 GUCY1A1 HMGN3 HOXA5 HOXB7 HR IER5 IGF2BP2 IGFBP4 ISLR ISOC1 KCTD12 KIT KLF10 LBH LDB2 LGALS3 LIMCH1 LMO2 LRIG1 LRRC17 MAD1L1 MEIS1 MEIS2 MERTK MFAP4 MFGE8 MFSD12 MGLL MITF MLPH MRC1 MRPS2 MRTFB MT1F MYLK NAP1L3 NAV2 NET1 NFIB NFIL3 OLFML3 OPN3 PARVB PBX1 PDE1A PDGFC PDGFD PEG3 PENK PID1 PIEZO2 PLAAT4 PLAGL1 PLAT PLOD3 PLP1 PLPP3 PLTP PMEL PMP22 PNISR POPDC3 PPP3CA PRKAR2B PROM1 PTX3 RAB17 RAB20 RAB33A RBP1 RECK REV3L RGL1 RGS5 RND3 S100A1 S100A6 S100B SERINC5 SLC38A1 SLC7A5 SOBP SOX10 SPP1 SPRY4 TAGLN2 TCF4 TIE1 TMEM47 TNFAIP8 TPM1 TRAF5 TSPAN7 TSPO VCAM1 WIPI1 ZBTB16 ZFPM2 ZFTA ZFYVE16 ZHX2 ZNF423
